Paper: PMC13422698
Source: Rummagene, which extracts columns of genes from supplementary tables. Genes are given as human symbols even where the study used another organism, and not in the table's order.

Column: v1.xml-TABLE_I-Case
Genes (8): C5 C6 C3 C7 C9 C2 C4A C12orf57
